Paper: PMC9937796
Gene lists read by software from the paper's tables and supplementary files (Rummagene). Names were converted to human gene symbols, whatever the organism studied; row order is not kept.

Column: mmc2.xlsx-Suppl_Table_6-Unnamed_6
Caption: Supplementary data 2
Genes (50): ACVR1B ARID1A ATM BRCA2 BRD4 CD44 CDH1 CYLD DCC DCUN1D1 DDX3X DNMT3B EMSY EPHB4 FANCD2 FAT3 FAT4 GATA6 GNAS GRIN2A HDAC9 ID3 IKBKE KCNQ1 KLF5 LRP1B MERTK MLH1 MSH2 MST1R MYC MYCL NCOR2 NUTM1 PAX5 PIK3CD POLE PTPRD PTPRO RECQL4 RHBDF2 RPL22 SLC19A1 SPEN TBL1XR1 TEK TP53 TSC2 UGT1A1 ZFHX3

Column: mmc2.xlsx-Suppl_Table_7-Unnamed_6
Caption: Supplementary data 2
Genes (22): ATM BCL2 EMSY EPHB4 FAT3 FGF14 GPS2 GRIN2A KIT KMT2D LRP1B MLH1 MYC MYOD1 NCOR1 NCOR2 NOTCH3 PIK3CD PPP6C TAP1 TCF7L2 ZFHX3
